Source: Rummagene, which extracts columns of genes from supplementary tables. Genes are given as human symbols even where the study used another organism, and not in the table's order.

Genes (704): A1CF, ABI1, ABL1, ABL2, ACKR3, ACSL3, ACSL6, ACVR1, ACVR2A, AFDN, AFF1, AFF3, AFF4, AKAP9, AKT1, AKT2, AKT3, ALDH2, ALK, AMER1, ANK1, APC, APOBEC3B, AR, ARAF, ARHGAP26, ARHGAP5, ARHGEF10, ARHGEF10L, ARHGEF12, ARID1A, ARID1B, ARID2, ARNT, ASPSCR1, ASXL1, ASXL2, ATF1, ATIC, ATM, ATP1A1, ATP2B3, ATR, ATRX, AXIN1, AXIN2, B2M, BAP1, BARD1, BAX, BAZ1A, BCL10, BCL11A, BCL11B, BCL2, BCL2L12, BCL3, BCL6, BCL7A, BCL9, BCL9L, BCLAF1, BCOR, BCORL1, BCR, BIRC3, BIRC6, BLM, BMP5, BMPR1A, BRAF, BRCA1, BRCA2, BRD3, BRD4, BRIP1, BTG1, BTK, BUB1B, CACNA1D, CALR, CAMTA1, CANT1, CARD11, CASP3, CASP8, CASP9, CBFA2T3, CBFB, CBL, CBLB, CBLC, CCDC6, CCNB1IP1, CCNC, CCND1, CCND2, CCND3, CCNE1, CCR4, CCR7, CD209, CD274, CD28, CD74, CD79A, CD79B, CDC73, CDH1, CDH10, CDH11, CDH17, CDK12, CDK4, CDK6, CDKN1A, CDKN1B, CDKN2A, CDKN2C, CDX2, CEBPA, CEP43, CEP89, CHCHD7, CHD2, CHD4, CHEK2, CHIC2, CHST11, CIC, CIITA, CLIP1, CLP1, CLTC, CLTCL1, CNBD1, CNBP, CNOT3, CNTNAP2, CNTRL, COL1A1, COL2A1, COL3A1, COX6C, CPEB3, CREB1, CREB3L1, CREB3L2, CREBBP, CRLF2, CRNKL1, CRTC1, CRTC3, CSF1R, CSF3R, CSMD3, CTCF, CTNNA2, CTNNB1, CTNND1, CTNND2, CUL3, CUX1, CXCR4, CYLD, CYP2C8, CYSLTR2, DAXX, DCAF12L2, DCC, DCTN1, DDB2, DDIT3, DDR2, DDX10, DDX3X, DDX5, DDX6, DEK, DGCR8, DICER1, DNAJB1, DNM2, DNMT3A, DROSHA, EBF1, ECT2L, EED, EGFR, EIF1AX, EIF3E, EIF4A2, ELF3, ELF4, ELK4, ELL, ELN, EML4, EP300, EPAS1, EPHA3, EPHA7, EPS15, ERBB2, ERBB3, ERBB4, ERC1, ERCC2, ERCC3, ERCC4, ERCC5, ERG, ESR1, ETNK1, ETV1, ETV4, ETV5, ETV6, EWSR1, EXT1, EXT2, EZH2, EZR, FAM131B, FAM135B, FAM47C, FANCA, FANCC, FANCD2, FANCE, FANCF, FANCG, FAS, FAT1, FAT3, FAT4, FBLN2, FBXO11, FBXW7, FCGR2B, FCRL4, FEN1, FES, FEV, FGFR1, FGFR2, FGFR3, FGFR4, FH, FHIT, FIP1L1, FKBP9, FLCN, FLI1, FLNA, FLT3, FLT4, FNBP1, FOXA1, FOXL2, FOXO1, FOXO3, FOXO4, FOXP1, FOXR1, FSTL3, FUBP1, FUS, GATA1, GATA2, GATA3, GLI1, GMPS, GNA11, GNAQ, GNAS, GOLGA5, GOPC, GPC3, GPC5, GPHN, GRIN2A, GRM3, HERPUD1, HEY1, HIF1A, HIP1, HLA-A, HLF, HMGA1, HMGA2, HNF1A, HNRNPA2B1, HOOK3, HOXA11, HOXA13, HOXA9, HOXC11, HOXC13, HOXD11, HOXD13, HRAS, HSP90AA1, HSP90AB1, ID3, IDH1, IDH2, IGF2BP2, IKBKB, IKZF1, IL2, IL21R, IL6ST, IL7R, IRF4, IRS4, ISX, ITGAV, ITK, JAK1, JAK2, JAK3, JAZF1, JUN, KAT6A, KAT6B, KAT7, KCNJ5, KDM5A, KDM5C, KDM6A, KDR, KDSR, KEAP1, KIAA1549, KIF5B, KIT, KLF4, KLF6, KLK2, KMT2A, KMT2C, KMT2D, KNL1, KNSTRN, KRAS, KTN1, LARP4B, LASP1, LATS1, LATS2, LCK, LCP1, LEF1, LEPROTL1, LHFPL6, LIFR, LMNA, LMO1, LMO2, LPP, LRIG3, LRP1B, LSM14A, LYL1, LZTR1, MACC1, MAF, MAFB, MALT1, MAML2, MAP2K1, MAP2K2, MAP2K4, MAP3K1, MAP3K13, MAPK1, MAX, MB21D2, MDM2, MDM4, MECOM, MED12, MEN1, MET, MGMT, MITF, MLF1, MLH1, MLLT1, MLLT10, MLLT11, MLLT3, MLLT6, MN1, MNX1, MPL, MRTFA, MSH2, MSH6, MSI2, MSN, MTCP1, MTOR, MUC1, MUC16, MUC4, MUTYH, MYB, MYC, MYCL, MYCN, MYD88, MYH11, MYH9, MYO5A, MYOD1, N4BP2, NAB2, NACA, NBEA, NBN, NCKIPSD, NCOA1, NCOA2, NCOA4, NCOR1, NCOR2, NDRG1, NF1, NF2, NFATC2, NFE2L2, NFIB, NFKB2, NFKBIE, NIN, NKX2-1, NONO, NOTCH1, NOTCH2, NPM1, NR4A3, NRAS, NRG1, NSD1, NSD2, NSD3, NT5C2, NTHL1, NTRK1, NTRK3, NUMA1, NUP214, NUP98, NUTM1, NUTM2B, NUTM2D, OLIG2, OMD, P2RY8, PABPC1, PAFAH1B2, PALB2, PATZ1, PAX3, PAX5, PAX7, PAX8, PBRM1, PBX1, PCBP1, PCM1, PDCD1LG2, PDE4DIP, PDGFB, PDGFRA, PDGFRB, PER1, PHF6, PHOX2B, PICALM, PIERCE2, PIK3CA, PIK3CB, PIK3R1, PIM1, PLAG1, PLCG1, PML, PMS1, PMS2, POLD1, POLE, POLG, POLQ, POT1, POU2AF1, POU5F1, PPARG, PPFIBP1, PPM1D, PPP2R1A, PPP6C, PRCC, PRDM1, PRDM16, PRDM2, PREX2, PRF1, PRKACA, PRKAR1A, PRKCB, PRPF40B, PRRX1, PSIP1, PTCH1, PTEN, PTK6, PTPN11, PTPN13, PTPN6, PTPRB, PTPRC, PTPRD, PTPRK, PTPRT, PWWP2A, QKI, RABEP1, RAC1, RAD17, RAD21, RAD51B, RAF1, RALGDS, RANBP2, RAP1GDS1, RARA, RB1, RBM10, RBM15, RECQL4, REL, RET, RFWD3, RGPD3, RGS7, RHOA, RHOH, RMI2, RNF213, RNF43, ROBO2, ROS1, RPL10, RPL22, RPL5, RPN1, RSPO2, RSPO3, RUNX1, RUNX1T1, S100A7, SALL4, SBDS, SDC4, SDHA, SDHAF2, SDHB, SDHC, SDHD, SET, SETBP1, SETD1B, SETD2, SETDB1, SF3B1, SFPQ, SFRP4, SGK1, SH2B3, SH3GL1, SHTN1, SIRPA, SIX1, SIX2, SKI, SLC34A2, SLC45A3, SMAD2, SMAD3, SMAD4, SMARCA4, SMARCB1, SMARCD1, SMARCE1, SMC1A, SMO, SND1, SNX29, SOCS1, SOX2, SOX21, SPECC1, SPEN, SPOP, SRC, SRGAP3, SRSF2, SRSF3, SS18, SS18L1, SSX1, SSX2, SSX4, STAG1, STAG2, STAT3, STAT5B, STAT6, STIL, STK11, STRN, SUFU, SUZ12, SYK, TAF15, TAL1, TAL2, TBL1XR1, TBX3, TCEA1, TCF12, TCF3, TCF7L2, TCL1A, TEC, TENT5C, TERT, TET1, TET2, TFE3, TFEB, TFG, TFPT, TFRC, TGFBR2, THRAP3, TLX1, TLX3, TMEM127, TMPRSS2, TNC, TNFAIP3, TNFRSF14, TNFRSF17, TOP1, TP53, TP63, TPM3, TPM4, TPR, TRAF7, TRIM24, TRIM27, TRIM33, TRIP11, TRRAP, TSC1, TSC2, TSHR, U2AF1, UBR5, USP44, USP6, USP8, VAV1, VHL, VTI1A, WAS, WDCP, WIF1, WNK2, WRN, WT1, WWTR1, XPA, XPC, XPO1, YWHAE, ZBTB16, ZCCHC8, ZEB1, ZFHX3, ZMYM2, ZMYM3, ZNF331, ZNF384, ZNF429, ZNF479, ZNF521, ZNRF3, ZRSR2
Column: 41698_2022_268_MOESM5_ESM.xlsx-PT-PDX_1Mb_discordance_freq-gene_name; 41698_2022_268_MOESM5_ESM.xlsx-Early-Late_1Mb_discordance_freq-gene_name; 41698_2022_268_MOESM5_ESM.xlsx-CGC_25_discordance_cohort_count-Genes
Caption: Supplementary Table 4

Paper: PMC9050710
